Paper: PMC11198125
Gene lists read by software from the paper's tables and supplementary files (Rummagene). Names were converted to human gene symbols, whatever the organism studied; row order is not kept.

Column: ZEPT_A_2366055_SM4688.docx-1-Nearest_Gene_s
Genes (97): AGBL4, AKAP6, AOPEP, ARHGAP10, ARMH3, ASAH1, ATXN1, BEST3, C1orf185, CAMK2D, CAND2, CASQ2, CASZ1, CAV1, CDK6, CDKN1A, CEP68, COG5, CREB5, CUL4A, CYTH1, DGKB, DNAH10, DPF3, EPHA3, ERBB4, FBRSL1, FBXO32, FRMD4B, GCOM1, GJA5, GNB4, GOPC, GOSR2, GTF2I, GYPC, HAND2, HIP1R, IGF1R, KCND3, KCNH2, KCNJ5, KCNN2, KDM1B, KIF3C, LHX3, LRIG1, LRMDA, MAPT, MBD5, MEX3C, MYH7, MYO18B, MYOCD, NACA, NAV2, NEURL1, NKX2-5, NUCKS1, OPN1SW, PAK2, PHLDB2, PKP2, PPFIA4, PPP2R3A, PSMB7, PTK2, RBM20, REEP3, RPS2, SCMH1, SCN10A, SIRT1, SLC35F1, SLC9B1, SLIT3, SMAD7, SNRNP27, SPATS2L, SSPN, SUN1, SYNE2, SYNPO2L, TBX5, THRB, TTN, TUBA8, UBE4B, USP3, UST, WDR1, XPO1, XPO7, XXYLT1, ZFHX3, ZNF462, ZPBP2
